Paper: PMC4584935
Source: Rummagene, which extracts columns of genes from supplementary tables. Genes are given as human symbols even where the study used another organism, and not in the table's order.

Column: Data_Sheet_1.CSV--Unnamed_4
Caption: Click here for additional data file
Genes (881): ABCA13 ABCA5 ABCA7 ABCG5 ABHD15 ACIN1 ACP2 ACSBG1 ACSM6 ACTL9 ACTR1B ACVR2A ADAD2 ADAM12 ADAMTS13 ADAMTS18 ADAMTSL3 ADCK5 ADD1 ADGRD2 ADGRE1 ADGRE2 ADGRG4 ADGRV1 ADO ADRB1 AFF3 AGBL2 AHNAK2 ALMS1 ALPK2 ALPK3 AMACR AMER3 ANKLE1 ANKRD26 ANKUB1 ANLN ANXA11 APBA3 APC APEX1 APLF APOBEC3B APOBEC3H ARHGEF10L ARHGEF28 ARHGEF40 ARID3A ARMH4 ART1 ART4 ARVCF ASAH1 ASB15 ASB18 ASCC3 ASPM ATF6 ATF7IP2 ATP10D ATP13A5 ATP7B ATP8B4 ATPSCKMT ATXN3 BAG1 BBOF1 BCL9 BEND7 BHLHE22 BMP4 BMPR1A BNIP2 BPI BPIFA3 BPIFB1 BPIFB3 BPIFC BRCA1 BRME1 BSPH1 BTBD17 BTC BTN1A1 C10orf71 C11orf16 C11orf42 C17orf78 C1orf105 C1orf87 C2orf76 C7orf57 CACNA1B CACNA1H CACNA1I CALCR CALHM3 CAMKK2 CAND2 CAPN14 CBARP CBLL2 CBX8 CCDC102A CCDC15 CCDC170 CCDC184 CCDC186 CCDC27 CCDC66 CCDC9 CCN2 CCR2 CCT6B CD2 CD200R1 CD300E CD93 CDAN1 CDH12 CDH17 CDH23 CDHR2 CDHR5 CDKN1A CELSR1 CEP164 CEP192 CFAP184 CFAP69 CFH CFHR4 CHD4 CHDH CHIA CLC CLCA1 CLCC1 CLCN1 CLCNKB CLDN19 CLDN5 CLEC2D CLSPN CMYA5 COBL COG1 COG3 COL14A1 COL15A1 COL24A1 COL27A1 COL2A1 COL4A4 COL6A2 COL9A1 COLEC12 COQ6 COQ7 CPAMD8 CPT2 CR1 CR2 CRACR2A CRACR2B CRB2 CRISP3 CRNKL1 CRYGB CSMD3 CSTL1 CTAG2 CTBP2 CTCFL CTSA CTSC CUL4A CUL9 CYFIP1 CYP1B1 CYP4A22 CYP4F12 CYP4F2 CYSRT1 D2HGDH DCAF16 DCAF8L2 DCANP1 DCHS2 DDIAS DDOST DDX28 DEPTOR DGLUCY DHRS7C DHX36 DHX37 DIDO1 DISC1 DISP2 DLC1 DMKN DMRT1 DNAAF2 DNAH12 DNAH17 DNMBP DOCK3 DOCK6 DOK3 DOT1L DPP7 DRC12 DYNC1I2 DYNC2LI1 ECM2 EFCAB5 EFCAB6 ELMO3 ELOB ELSPBP1 EMID1 EML4 EN2 ENAM ENPEP EP400 EPHA8 EPN3 EPPK1 EPS8L3 ERCC2 ERICH3 ERN2 ERO1B ESPNL ETAA1 EVPL EXOC6 EYA4 FAM120C FAM149A FAM170A FAM181B FAM187B FAM193A FANCM FARP1 FAT2 FAT4 FBF1 FCRL5 FCRLA FFAR1 FGF21 FHAD1 FIGLA FIGNL2 FIZ1 FMN2 FMO2 FNDC1 FOXA1 FPR1 FRAS1 FREM2 FSIP1 FSTL4 FYTTD1 FZD6 GAA GABRQ GALC GANC GARIN5B GCNT4 GDPGP1 GFM2 GHR GJB7 GLCE GLI2 GLI3 GLIS3 GLRX2 GLTPD2 GMNC GMPR GNB1L GOLGA5 GORAB GP6 GPR108 GPR20 GPRIN1 GPRIN2 GPSM2 GRB14 GRK4 GSAP GSDMC GSTM3 GTPBP10 GZF1 GZMB HACD1 HASPIN HDAC5 HELZ2 HERC1 HGFAC HIGD1B HIVEP1 HIVEP3 HLA-DQB1 HOXB3 HRC HRG HSD17B12 HSD17B4 HTR3C HTR3D IBSP IDO2 IFNL1 IGFBP1 IGSF10 IGSF22 IKBKE IL10RA IL23R ING1 INMT INPP5A INSL3 INSM2 IPO4 IQCE IQCN IQSEC3 IRAG1 ISG20L2 ITGAM ITLN2 ITPRID1 JMJD4 JRK KCNG4 KCNK16 KCNQ2 KCNS1 KCNS3 KCNU1 KCTD20 KDM3A KDM4D KDM7A KIAA0753 KIAA1755 KIDINS220 KIF14 KIF17 KIF19 KIFBP KISS1 KLF17 KLHDC4 KLHDC7A KLHL30 KLHL33 KLK1 KLK10 KLK14 KLKB1 KLRC4 KLRG2 KRI1 KRT24 KRT32 KRT37 KRT40 KRT79 KRTAP10-11 KRTAP13-4 KRTAP15-1 KRTAP19-4 KRTAP25-1 KRTAP6-3 L1TD1 L3HYPDH LACTB LAD1 LAMA1 LAMA4 LAMA5 LAMC3 LARP4B LATS2 LBP LCNL1 LDHAL6B LDLRAD2 LENG9 LGALS14 LGR6 LLGL2 LOXL1 LRFN4 LRIG1 LRP2 LRP3 LRP8 LRRC23 LRRC34 LRRFIP1 LRRK2 LSG1 LTF LTN1 LUZP2 LYLDT1 LYPD5 LYRM4 MACC1 MACF1 MACROD2 MAGEB3 MAGEC3 MAGIX MAMDC4 MAN2A2 MANBA MAP9 MATN2 MAVS MCUB MEGF6 MEP1A METTL25 MFSD1 MIDEAS MINK1 MKI67 MLH3 MMP11 MMP21 MMP27 MMP3 MRC2 MRGPRX3 MRO MRPS7 MS4A12 MS4A14 MS4A2 MSH6 MSLN MTAP MTNAP1 MTTP MTUS1 MUC16 MUC20 MUC6 MUS81 MXRA5 MYEOV MYH14 MYH6 MYO15A MYO3A MYOM3 MZF1 MZT1 NACAD NAPSA NBR1 NCAPD2 NCF2 NCKAP5 NEBL NEIL3 NEU4 NEUROG3 NFU1 NHLRC1 NID1 NID2 NINL NKAPL NKPD1 NLRP12 NLRP13 NLRP4 NLRP8 NMB NOC3L NOD1 NODAL NOL9 NOPCHAP1 NOTCH3 NPAP1 NPAT NPW NR5A1 NRAP NRG1 NSUN4 NTAQ1 NTSR2 NUAK1 NUDCD3 NUGGC NUP54 NUP62 NWD1 OAS1 OBSCN OGDHL OPRD1 OPRM1 OR10T2 OR14C36 OR2AE1 OR2T6 OR4L1 OR4M2 OR51B2 OR52B6 OR52D1 OR52E2 OR52J3 OR52W1 OR5AK2 OR5AU1 OR5B2 OR5H14 OR5H15 OR5K2 OR6C68 OR6C74 OR6C76 OR6F1 OR6K3 OR7A10 OR7D4 OR8A1 OR8U3 OR9K2 OTOP3 OVCH1 OVGP1 P3H1 PALM3 PANK4 PARD3B PARVB PATJ PCDH1 PCDHAC1 PCDHB7 PCSK5 PDZRN3 PEX11G PGBD1 PHACTR2 PHLDA1 PI3 PIDD1 PIGB PIGQ PIP4K2A PIWIL3 PKD1 PKD1L1 PLA2G2D PLBD1 PLCL1 PLEC PLEKHA4 PLEKHA6 PLEKHG2 PLEKHG4B PLEKHG5 PLEKHN1 PLPP7 PLXNB2 PLXNB3 PLXND1 PML POLD1 POLE POLE4 POLI POLQ POMZP3 POU4F2 PPIG PPP1R15A PPP1R3G PRDM16 PRDX5 PRLHR PRNP PROKR1 PRPS1L1 PRR18 PRR4 PRSS48 PRSS54 PRTG PRTN3 PRX PSMD13 PSMD9 PSMF1 PTCH1 PTGFRN PTGR1 PTPRH PTPRN2 PTX4 PXDNL PXMP4 PYROXD2 RADIL RAET1E RAI1 RALY RBIS RELL2 REV1 RFTN1 RHOT2 RIN3 RLIG1 RNF43 RNPEP ROBO4 ROM1 RREB1 RSPH4A RTL4 RTL8A RUBCN SACK1B SACK1E SALL1 SALL4 SAXO6 SBK2 SCARF1 SCGB1D2 SCN1A SCO2 SCRIB SCRN3 SCUBE1 SDC4 SEMA4B SEMA5B SERPINA1 SERPINB10 SETX SEZ6L2 SHANK1 SHANK3 SIGLEC10 SIRAL2 SKA1 SLC16A6 SLC16A8 SLC22A1 SLC22A16 SLC22A25 SLC22A4 SLC25A39 SLC26A9 SLC27A2 SLC29A3 SLC2A4RG SLC35C1 SLC37A2 SLC38A12 SLC45A4 SLC4A2 SLC5A9 SLC6A15 SLC6A18 SLC6A5 SMR3A SMYD3 SMYD4 SNAPC4 SNX31 SORBS3 SOWAHA SP140L SP5 SPAG1 SPATA31G1 SPEF2 SPHKAP SPNS3 SPTBN2 SPTBN5 SRPRB SRRM5 SSC5D SSTR5 SSX2IP ST3GAL3 STEAP2 STOX1 STXBP2 SUN5 SURF6 SVEP1 SWT1 SYNC SYNE3 SYNJ1 TAS2R16 TBC1D25 TBC1D8 TBCD TECTA TEKT3 TEP1 TET1 TEX44 TEX55 TFRC TG TGM3 TGM4 TH THADA THAP11 TIMELESS TJP3 TLR10 TLR6 TMCC3 TMEM132C TMEM176B TMEM184A TMEM213 TMEM214 TMEM67 TMT1A TNC TNFAIP2 TNFRSF11B TNRC18 TOP1MT TOPBP1 TOR3A TP53BP1 TRAK2 TRDMT1 TRIOBP TRMT10C TRPV1 TRUB1 TSC22D2 TSPOAP1 TSPYL4 TSPYL5 TSTD2 TTC21A TTC3 TTC4 TTK TTLL2 TTLL5 TTLL6 TTYH2 TULP2 TUSC1 TXLNB TYK2 UBAP2 UBP1 UBQLN3 UBR2 UGT1A6 UNC13A UNC13D UPK1A UQCC3 USP35 USP40 USP47 UTP14C UTS2 VNN1 VPS33B VSIG10 VSIG10L VSIR VWA2 VWA3B VWDE WBP1L WDFY4 WDR18 WDR41 WDR62 WDR72 WDR76 WDR87 WDR90 WDSUB1 WDTC1 WFDC1 WNT16 WRN WWTR1 XRCC1 YAE1 YTHDC2 ZAR1 ZBTB21 ZC3H7A ZC3HAV1 ZCCHC3 ZCCHC9 ZDBF2 ZFHX3 ZFP28 ZFR2 ZKSCAN2 ZKSCAN7 ZNF154 ZNF219 ZNF229 ZNF239 ZNF283 ZNF285 ZNF292 ZNF347 ZNF382 ZNF384 ZNF419 ZNF429 ZNF431 ZNF441 ZNF454 ZNF469 ZNF471 ZNF517 ZNF530 ZNF549 ZNF57 ZNF598 ZNF614 ZNF615 ZNF624 ZNF708 ZNF717 ZNF772 ZNF777 ZNF778 ZNF787 ZNF789 ZNF804A ZNF804B ZNF805 ZNF816 ZNF831 ZNF835 ZNF836 ZNF837 ZNF846 ZNF853 ZSCAN29 ZSCAN31 ZZEF1
